Gene lists read by software from the paper's tables and supplementary files (Rummagene). Names were converted to human gene symbols, whatever the organism studied; row order is not kept.

Genes (12): ASCC2, CHEK2, DNAH17, DNAJC3, IGHMBP2, KCND3, KIF1C, OBSCN, PKD1L1, S100PBP, TGFBI, TMEM161B
Column: 41467_2017_1992_MOESM4_ESM.xlsx-Suppl_Table_2e-Common_genes_recurrently_mutated_in_human_ACP_Brastianos_et_al_2014_and_murine_ACP_this_manuscript
Caption: Exome sequencing of 15 murine tumours revealed the presence of a total of **2**  Supplementary Data 2

Paper: PMC5703905
